Paper: PMC12593116
Source: Rummagene, which extracts columns of genes from supplementary tables. Genes are given as human symbols even where the study used another organism, and not in the table's order.

Column: jamanetwopen-e2541221-s001.pdf-5-Inhibitor
Genes (7): ABL1, ALK, BRAF, EGFR, ERBB2, KDR, MET

Column: jamanetwopen-e2541221-s001.pdf-6-Inhibitor
Genes (6): ABL1, ALK, BRAF, EGFR, ERBB2, VEGFA
